Source: Rummagene, which extracts columns of genes from supplementary tables. Genes are given as human symbols even where the study used another organism, and not in the table's order.

Genes (10): ATF3, IL6, GRPEL2, DUSP1, HSPA5, HSPA6, HSPA1A, HSPA1B, JUN, XBP1
Column: fgene-12-796812.nxml--Gene_symbol
Caption: 1 (DUSP1, also known as CL100, HVH1, MKP-1, PTPN10), using cytoHubba plug-in (Figure 6; **Table 2**)  Top 10 hub genes ranked by MCC method in cytoHubbaHSPA5JUNIL6HSPA1AATF3XBP1HSPA1BGRPEL2HSPA6DUSP1

Genes (247): RSRC2, CDRT4, IL6, KLHL21, NDRG4, ARL5B, UBE2L6, TMEM177, GIMAP1, MT1G, ARHGDIB, C1QTNF5, MTHFD2, IL11, FRMD4A, SMAD5, HK2, FBXO32, GALK1, LCMT2, KCTD12, HSPA1B, CBX2, MT1M, LPAR6, TSPAN6, DIXDC1, GPRC5A, MIMS2, POFUT2, NMRAL1, CCDC25, STX11, ZNF365, TFPI2, ASNS, LDB2, CDC42EP3, DUSP6, TPM2, RBBP9, NFIL3, S100P, GIMAP4, SMARCE1, PSMG1, RNASE4, ACAA2, PRMT6, DLGAP5, TEAD2, CYYR1, RIN2, RUNDC3B, TK1, CCN2, OGT, STX1A, FEM1B, MAP2K3, ARHGAP28, ACP5, KANK1, PLAT, TRIM22, PIGW, KIF20A, NABP1, XPC, GRPEL2, RNF115, CNKSR3, THBS1, RPUSD2, ARIH1, SNRNP25, CSRNP1, ISG15, TMEM158, RGCC, HSPA5, DUSP23, SHISA2, TICAM2, RNF19B, F2RL2, FZD4, ABCG1, STMN1, PDIA4, TRAPPC2L, BAMBI, MYH10, GADD45A, MYCT1, CTSC, DOLK, SOCS4, RANBP6, C17orf58, CRTAC1, UBFD1, HBEGF, JMY, JUN, THBD, KLF4, MFNG, ANGPTL4, RYBP, ZSCAN31, RSRP1, EIF4A2, TOMM34, TNRC6B, NREP, PURB, EPM2AIP1, PRXL2A, DDI2, ATP6V0E2, ETFB, CEMIP, KLF6, ASF1A, HOXB8, S100A13, GIMAP8, KCNK1, SENP5, CDK2AP2, HSPA1A, MAFB, GPX1, GEM, ANO1, ZFP36, ITGB8, RGS4, NIPA1, NANS, CAVIN3, TSPYL2, CIRBP, TMEM37, VIP, DUSP1, IL13RA2, SIAH2, DNAJB1, CDYL2, DNPH1, RARA, FBXO34, ATIC, PCDH7, HSPA6, LXN, CCM2L, COX20, TIPE1, SLC27A3, TMEM170A, HYOU1, DUSP16, ST3GAL1, NME1, EGFL7, DUSP8, GSDMB, PTPRE, PUS7, DNAJB9, RORA, XBP1, LMCD1, CLEC14A, FAM107A, APOL3, CTHRC1, ALDH7A1, MTUS1, GFPT2, ERRFI1, CASZ1, SLC39A14, FAM43A, HMGB2, LPCAT1, EIF2AK3, DERA, GMFB, AKAP17A, SFN, RFX5, CLCF1, ARID5A, NDRG1, VGLL4, ELL2, PHF13, PTX3, PIP4K2A, PIM1, CDR2, RPP25, SH2D3C, ALDH1A1, MAP2, GIMAP7, DBNL, UBE2H, TSC22D3, MAT2A, TUBA1A, GADD45B, SMIM12, RBM33, LPXN, RHOBTB3, ATF3, HOXA5, DUSP5, PHLDA1, PHGDH, LIPG, ZNF792, TGM2, BCL6B, PAFAH1B1, GASK1B, PXDC1, ABL2, TUT1, LYSMD2, KLHL3, CSNK1E, LYN, PARPBP, PIK3R1, SLC30A1, FNBP1L, MYEOV, IRS2, MT1X, NOX4, NR2C2
Column: DataSheet1.docx-0-Gene_Symbol
Caption: Click here for additional data file

Paper: PMC8787366
